Paper: PMC6971951
Source: Rummagene, which extracts columns of genes from supplementary tables. Genes are given as human symbols even where the study used another organism, and not in the table's order.

Column: 13148_2020_811_MOESM1_ESM.doc-0-Gene_name
Caption: progression and methylation modification [24, 29], we explored the status of ER in clusters **1**  Additional file 1: Figure S1. Mean methylation level of BRCA samples in cluster 1: ER-positive, cluster 2: ER-positive, and cluster 2: ER-negative. Figure S2. Relationship of the PAM50 gene signatures and methylation-based BRCA subgroups. Figure S3. Survival analysis based on the 2722 hypo-DMCs. Figure S4. Distribution of sites in regions related to CpG islands. Figure S5. The 977 loci with relationships between hypomethylation and good survival probability of ER-positive breast cancer. Figure S6. Methylation-gene expression associations for the cg24319902-SFRP1 and cg21383810-WIF1 pairs in normal tissues. Table S1. Information of hypo-DMC activating genes that presenting a significant association between high expression and good survival probability in ER-positive breast cancer
Genes (44): ABCB1, AKR1B1, ALX4, ARID5A, BEND4, BNC1, CCND2, CD40, CHST2, CYP1B1, DACT2, DOCK2, EDN3, EOMES, ERICH5, GLB1L3, HAPLN3, HS3ST4, IKZF1, IRF4, ITPRIPL1, KCNH8, KIF19, LBH, MAP4K1, P3H2, PAX5, PCDH8, PRKCB, PRKCQ, RELN, RUNX3, SFRP1, SLC6A15, SPOCK2, SYN2, TMEM132C, TNFRSF1B, TOX, TOX2, USP44, WDR86, WIF1, WIPF1
